Paper: PMC4915495
Source: Rummagene, which extracts columns of genes from supplementary tables. Genes are given as human symbols even where the study used another organism, and not in the table's order.

Column: JBMR-31-1207-s003.docx-0-Disease_Locus
Caption: Supporting Table S1  Click here for additional data file
Genes (15): AIPL1, CEP290, CRB1, CRX, IMPDH1, KCNJ13, LCA5, LRAT, NMNAT1, RD3, RDH12, RPE65, RPGRIP1, SPATA7, TULP1
